Paper: PMC10634073
Source: Rummagene, which extracts columns of genes from supplementary tables. Genes are given as human symbols even where the study used another organism, and not in the table's order.

Column: 40364_2023_Article_541.nxml--Chemotherapies
Caption: Table **3**  Association between prognostic value of PRDXs mRNA expression and various chemotherapies in BrCaPRDX1Adjuvant chemotherapyNeoadjuvant chemotherapyNon-chemotherapyPRDX2PRDX3PRDX4PRDX5PRDX6
Genes (6): PRDX5, PRDX6, PRDX3, PRDX4, PRDX1, PRDX2
